Source: Rummagene, which extracts columns of genes from supplementary tables. Genes are given as human symbols even where the study used another organism, and not in the table's order.

Genes (5): CDKAL1, HHEX, IGF2BP2, SLC30A8, EXT2
Column: 2503.nxml--Gene_region
Caption: the HHEX rs1111875 high-risk genotype was associated with decreased insulin secretion (P = 0.01) (**Table 3**)  Baseline quantitative traits adjusted for ethnicityHHEXEXT2SLC30A8LOC387761CDKN2A/BIGF2BP2CDKAL1

Paper: PMC2518503
